Paper: PMC10709919
Source: Rummagene, which extracts columns of genes from supplementary tables. Genes are given as human symbols even where the study used another organism, and not in the table's order.

Column: 12967_2023_Article_4725.nxml--RNA_modification
Caption: will review the physiologic role of each RNA modification on gene regulators. Furthermore, Table **1**  Dysfunction associated with RNA modifications in gliomam6AYTHDF2HNRNPA2B1METTL3ALKBH5FTOm1ATRMT61Am5CNSUN6A-to-I RNA EditingADAR2/ADARB1ADAR3/ADARB2ψDKC1
Genes (8): NSUN6, ALKBH5, METTL3, FTO, DKC1, TRMT61A, YTHDF2, HNRNPA2B1
